Gene lists read by software from the paper's tables and supplementary files (Rummagene). Names were converted to human gene symbols, whatever the organism studied; row order is not kept.

Genes (11): TNR, BCAN, VCAN, ANK1, SST, PVALB, ACAN, TNC, NRP1, ANK3, ANK2
Column: elife-66491-supp2.docx-0-Unnamed_3
Caption: Abbreviations used throughout the paper

Paper: PMC8257253
